Paper: PMC9268138
Source: Rummagene, which extracts columns of genes from supplementary tables. Genes are given as human symbols even where the study used another organism, and not in the table's order.

Column: molecules-27-04057.nxml--No
Caption: ≥ CC and Betweenness Centrality ≥ BC were selected as the core active components (**Table 3**)  The 8 core components and 10 core targets of HEH in disease treatment1Citric acidPuerarinEpicatechinl-EphedrinePseudoephedrineNorephedrineTricinIL6IL1BALBAKT1IL10CXCL8CCL2INSIL4
Genes (9): CCL2, IL10, INS, IL4, IL6, IL1B, CXCL8, ALB, AKT1
